Paper: PMC11640679
Source: Rummagene, which extracts columns of genes from supplementary tables. Genes are given as human symbols even where the study used another organism, and not in the table's order.

Column: cancers-16-03927.nxml-Table_2-Gene
Genes (15): BRAF, CCND1, CCNE1, CDK4, CDKN1B, EGFR, ERBB2, EZH2, FGFR1, H3C2, KRAS, MET, MYC, NBN, TERT
